Gene lists read by software from the paper's tables and supplementary files (Rummagene). Names were converted to human gene symbols, whatever the organism studied; row order is not kept.

Genes (36): ANGPTL3, APOE, AZU1, BASP1, BPGM, C5, CNDP1, CNTN1, CORO1A, CTSG, DDX46, DSC3, ENPP2, FGL2, FN1, H4C16, HGFAC, HSPA8, IGF2, IGF2R, IGFBP3, IGFBP7, LAMP1, LCN2, LOC102723407, LTA4H, PEBP4, PGD, PLS1, PROCR, PTPRG, PTPRJ, SELENOP, SERPINA11, TALDO1, TIMP1
Column: 12890_2024_Article_3474.nxml-Table_2-Protein_symbol

Paper: PMC11727626
